Gene lists read by software from the paper's tables and supplementary files (Rummagene). Names were converted to human gene symbols, whatever the organism studied; row order is not kept.

Genes (9): SLC27A4 FABP4 CD36 FASN GPX4 SREBF1 ACACA DGAT1 PTGS2
Column: 41522_2025_752_MOESM1_ESM.pdf-1-Gene; 41522_2025_752_MOESM1_ESM.pdf-2-Unnamed_0

Genes (10): GPX4 FTH1 SREBF1 CD36 DGAT1 SLC27A4 FASN ACACA FABP4 PTGS2
Column: 41522_2025_752_MOESM1_ESM.pdf-3-Antibody

Genes (9): GPX4 SLC27A4 CD36 DGAT1 FABP4 FTH1 PTGS2 SREBF1 ACACA
Column: 41522_2025_752_MOESM2_ESM.pdf-4-FASN

Paper: PMC12182568
